Source: Rummagene, which extracts columns of genes from supplementary tables. Genes are given as human symbols even where the study used another organism, and not in the table's order.

Genes (28): HMGB1 ZNF14 DEFB130A ARIH1 BMS1 RNASEH1 ZNF491 BCR ZNF44 RASA4B ZFP41 TACC3 AGAP1 CIC DFFB EGLN1 PKD1 CS CYP4F3 PZP CDC42 PCBP2 RCN1 RPSA2 CELSR1 NEBL ZNF584 SNAPC5
Column: fgene-10-00138.nxml--Parent_Gene
Caption: (16 of 19) were significantly associated with poor overall survival (log-rank p < 0.05, **Table 3**)  Associations between Ψ-lncRNA, parent gene expression, and patient outcomeBCRAGAP1BMS1CECR7LINC00657ZNF584ZNF44ZNF14CELSR1DEFB130CYP4F3NEBLRPSAP58ZFP41TACC3CSRASA4Bn/acPZPSNAPC5MT1PCBP2HMGN2P46ARIH1PKD1EGLN1RNASEH1HMGB1CICCDC42ADCFAM86B3PDFFBRCN1ZNF491

Genes (34): VENTX SNX18 TUBB4B PZP ZNF14 RPL23A PPY SHQ1 RPSA RAB11FIP1 ZNF44 ZNF584 PTMA RPSA2 NUP210 SNAPC5 TPTE NEBL PKD1 TACC3 RCN1 RPL21 TULP3 TOMM40 PPARGC1B PCBP2 RAB40B VWF RNASEH1 PRKX SEMA3A PTCHD3 POTEF SRSF9
Column: fgene-10-00138.nxml--Parent_Gene_1

Genes (71): FAM32A RPL23A SMIM10 ZNF584 LPCAT3 DEFB130A TOMM40 POTEF SHQ1 SRSF9 CIMIP2A CTAGE1 NUP210 NPIPB3 TULP3 CSAG3 CELSR1 ZNF446 RCN1 CDC42 ZNF44 PCBP2 TUBA3D VENTX CHRNB1 CIC CSPG4 BCR PPARGC1B NEBL PGBD4 RAB11FIP1 RPSA2 PKD1 SNAPC5 DRD2 PRKX AGAP1 CYP4F3 TUBB4B HMGB1 RAB40B VWF RPSA ZFP41 ARIH1 ZNF14 KRT8 EGLN1 TPTE LMNB2 CYP4F2 PPY GPR39 PZP TACC3 ZNF491 RNASEH1 GARIN3 SNX18 RPL21 RASA4B MARK4 CS OR2A42 PTCHD3 BMS1 PTMA ATXN7L3 RAMAC DFFB
Column: Table_1.XLSX-Table_4-Unnamed_4
Caption: our list of Ψ-lncs that have parent-gene annotations in the YaleHuman60 and Retroali5 databases (**Supplementary Table S7**)  Parent gene information for pseudogenes contained in Retrolali5 and Yale60 databases  Click here for additional data file

Genes (21): AGAP1 CIC CDC42 ZNF584 CS EGLN1 ZNF491 PTCHD3 ZNF14 ARIH1 POTEF PKD1 ZNF44 RNASEH1 HMGB1 RCN1 DFFB BMS1 PZP BCR NPIPB3
Column: Table_1.XLSX-Table_5-Unnamed_1

Genes (426): NBPF6 PIEZO1 CYCS SLC38A2 THAP12 SLC25A24 NEBL ZNF3 RBMY1B SBDS STRN ACTG1 OSTC ARIH1 MEMO1 THAP5 PADI4 RPLP1 BAG1 TOMM5 SAV1 BRD7 SLC25A3 EIF4H ZNF33B SDHA PGAM1 REG1B SCML2 ZNF135 EIF4A1 RPLP0 GARIN6 IFNW1 ZNF839 RPS21 RAB43 SRP14 RAB40B HSP90B1 ZNF44 ZNF37A SMCO4 PPP1R16A PAQR6 ERLEC1 TNFRSF14 RPS7 PI4KA SNX18 NBEA PDE4DIP DFFB AZIN2 ATAD3B PXDN TUBA3D DEFB130A NPIPB15 KRT16 MYO5B OR4M1 ZNF83 METTL21C LPCAT3 MAGEA6 RHOT1 APBB1IP TOMM40 SLC7A2 HLA-F ACSM1 POLRMT UPK3B EIF5A LRRC37A2 NPIPB6 AMZ2 RNPS1 MARK2 PGM5 EEF2KMT PTS GPR39 SNAPC5 MRPL33 TRABD2A FTH1 PRKCI KMT2C WDR82 RNF135 POTEF TMOD2 THSD1 AKIRIN1 ACTB CFAP144 CIC GOLGA6B PAK2 LILRB3 ZNF23 CTNND1 TTC3 P2RX6 CSPG4 NPM1 CDT1 RIOX2 SSR4 GOLGA8A ARHGAP1 MAP1LC3B FAM32A SEPHS1 CLUH NONO PPARGC1B SYT14 RAB28 ANKRD36 HSPD1 KISS1R CLEC2D COXFA4 XRCC6 NSMCE4A ANKRD40 SNAPC1 PRKAR2B ZNF845 SOD1 ZNF584 CYP4F12 RPS4X CYP4F3 NBPF4 SEPTIN7 PHYHD1 CHCHD7 FAM120AOS ZNF777 NUDT16 SULT1A4 LPA PPIA TAAR2 MARK4 DEFB123 PTCHD3 IMPDH1 RAP1A RPL4 MED28 DMBT1 SEMA3A ZNF594 SIRPA PRR12 ZNF250 ADAM21 LGALS14 CXXC1 CLEC4G ZSCAN31 RPL17 CALM3 PTPN11 ZNF525 EEF1D ZNF491 MUC20 LTBP3 SMIM10 PGA4 RPS15 PLEKHH3 ZNF300 BMS1 TAL1 MYH9 LDHAL6A ZNF678 ISG20L2 ZNF446 SRSF9 ADAM18 ABHD17A SOX30 CEACAM1 KRT17 ALOX12 RPL32 ATP8B3 GBGT1 INTS4 LAMP1 EOLA1 CS CHRNB1 GLYATL1 PRSS1 CDC42 SIN3A KRT14 NBPF3 WHAMM SLC25A1 PNRC2 NMRAL1 TECTA DHX40 ZCCHC2 H3-3B ADCY1 ANKRD36C ZNF28 GOLGA8G RCN1 ZNF14 OGFR RAN NUTF2 BMPER TSPAN11 GOLGA6L4 RPL41 ARHGEF39 OR2A42 GAS2L1 VEGFB CRYBB2 IRX4 IRF2BPL GOLGA8J TRIM4 PDZK1 ATXN3 ULBP1 TRO ACTL6B GPAT2 SUMO3 SGSM1 PRSS55 GK RNF185 APOC1 CTSL BCR PLA2G10 AHCY RPSA DSE RFPL2 MEIS3 CCDC127 SPATA31D1 HOMER2 CDC14B KCNJ3 ARL6IP4 MCRIP2 PPP2R3B DNAJC19 RBMX ZNF90 LRRC37A3 GARIN3 HSPA8 MNX1 EEF1A1 GCSH TAF1 CLCA4 CIBAR1 TRPC4 TARDBP SMURF2 NUP210 BET1L IGSF3 KRT38 STAU2 TM9SF2 PTMA ANKRD30B TUBB4B NXF1 RPL7 VWCE PKD1 OR1L4 POLE2 PCBP2 ZNF558 MAP2K4 MGAT4C POM121 FAM86B2 CYP4Z1 DNAJC14 RRP1 GUSB PES1 NCALD RPL7A RPL3 CIMIP2A TUBA1A RSL24D1 HSP90AA1 CEP192 ARHGAP21 PODN ARHGEF40 SUGT1 CD5L TPTE2 TNFSF11 EPN1 RASA4B HPF1 MRFAP1L1 NSF SERHL2 RPS12 PYY ZFP41 SDAD1 MALL KRT8 DNAAF5 SERPINB9 MTHFD2 PTPRJ HNRNPA1 GOSR2 FHL1 CHIA OR7E24 GOLGA6L2 FOXO3 MIB2 GRM5 PTP4A2 H2BW1 FTL MIA2 ZFAND6 SRD5A1 DRD2 CTAGE1 ATXN7L3 ZDHHC11 SET PRKX AGAP1 TTN CYP4F2 NUS1 REPIN1 TACC3 SLC38A1 FAM91A1 FGF7 RPL23A TRIM43 GCOM1 AQP7 UBE2Q2 RAB11FIP1 RPL7L1 WDR87 LMNB2 PACS2 TOMM20 VENTX ZBTB45 ZNF721 CELSR1 RPS2 ALG1 RPL18 CUBN ZNF772 RPS27A RHOF SHCBP1 HMGB1 OR4Q3 PHKG1 RNASEH1 ARMC10 RPL13A ZNF184 ZNF765 SPRING1 ANKRD36B BEND3 CSNK2A1 USP6 ZDHHC8 DGKD CNN3 DLGAP5 DNAJB12 CXADR PARP8 CEACAM6 DRC11 SNX33 PZP SULT1C2 DDX11 HTATSF1 RAMAC TULP3 DNM1 CXXC4 IFT122 LSP1 NOS2 GRK3 CSNK1A1
Column: Table_1.XLSX-Table_7-Unnamed_1

Genes (446): CXXC1 DSE ATP8B3 SYT14 GOSR2 NUTF2 APBB1IP GOLGA6L4 MUC20 LILRB3 RPL41 HOMER2 SHCBP1 VARS2 CYP4F3 TUBA3D STRN ZNF772 GOLGA6B BMS1 CYP4F12 CTSL ARL6IP4 MALL CSPG4 OR2A42 POLE2 PNRC2 XRCC6 LRRC37A3 RPSA ZNF678 PIEZO1 MGAT4C SBDS TTN RPL18 SMCO4 RPS27A APOC1 SULT1A4 CDC42 LOC102724197 MARK4 MAP1LC3B RIOX2 RAN ABHD17A ZNF594 RRP1 ZCCHC2 CALM3 LPCAT3 GARIN3 PES1 ZNF777 NPM1 VEGFB ISG20L2 RCN1 ALG1 CLEC4G FHL1 ZNF491 SIRPA AKIRIN1 CNN3 CRYBB2 PRKAR2B CEP192 TECTA CXADR PTS RNF135 SMIM10 FCGBP PRSS55 BAG1 PYY RPLP0 POM121 TULP3 PGA4 PZP TTC3 ZNF558 REG1B PARP8 RNASEH1 PI4KA ANKRD40 ZNF845 BCR GCOM1 RPS18 RAB40B WHAMM ARMC10 GRM5 CIBAR1 P2RX6 SMURF2 GPAT2 PHKG1 THSD1 MIA2 PRKX PTPRJ CTAGE1 SPATA31D1 CSNK1A1 CHRNB1 CLEC2D KRT17 RPL7A OR4Q3 MTHFD2 LMNB2 RFPL2 SLC25A24 CEACAM1 IFNW1 GOLGA8G H2BW1 NUS1 GOLGA8J MNX1 SIN3A LTBP3 CS EEF1D TBC1D3C GCSH HSPA8 ZNG1F OR1L4 RAB28 RAP1A MED28 GARIN6 TRPC4 RHOT1 SUMO3 GLYATL1 ATAD3B RPS7 RPS21 AQP7 PXDN PODN GOLGA6L10 DDX11 SDAD1 ZNF14 PCBP2 WDR87 INTS4 PACS2 PPIA POLRMT DNAJC19 MCRIP2 GUSB THAP12 ADAM21 RPLP1 ZBTB45 SNAPC1 GSTT1 ATXN7L3 OGFR OR4M1 NXF1 PHYHD1 TAAR2 MARK2 MT-CO1 LPA MYO5B HSP90AA1 HLA-F BRD7 ZNF525 SRD5A1 RPL7L1 PTMA CHCHD7 ZNF23 PSMB3 RPL3 PADI4 ZNF721 ZNF37A KMT2C BMPER FAM86B2 CSAG3 TNFSF11 ACSM1 SET SERHL2 ATXN3 RSL24D1 RPS4X TOMM5 TOMM20 SCML2 RPS12 MRFAP1L1 HLA-B DFFB EPN1 GOLGA8A SDHA KRT8 HMGB1 ZNF446 LDHAL6A HSPD1 GRK3 FTL DNAJB12 TRIM43 NUP210 IRF2BPL MAGEA6 PRR12 ZNF90 ZNF250 NCALD EEF1A1 TM9SF2 RHOF HPF1 RBMY1B TUBA1A TRABD2A DEFB130A CTNND1 CHIA RPL17 MEMO1 ANKRD30B TPTE SUGT1 ARIH1 RNF185 PAK2 ZNF839 DNAAF5 PLA2G10 DLGAP5 SLC25A1 PDZK1 ADCY1 GOLGA6L2 VWCE BEND3 RPL7 STAU2 CYP4F2 CLUH NSF NUDT16 CYP4Z1 RPL32 CSNK2A1 UPK3B DMBT1 ANKRD36 RASA4B UBE2Q2 PTP4A2 H3-3B FAM120AOS ZNF300 CLCA4 IGSF3 SNX33 ERLEC1 PKD1 CCDC127 SAV1 KRT38 CEACAM6 NEBL RPSA2 ARHGEF40 COXFA4 SPATA31A3 ZNF184 BET1L TOMM40 PGAM1 ZNF668 FOXO3 METTL21C NBPF6 ULBP1 NMRAL1 ADAM18 GAS2L1 PLEKHH3 ZNF28 FGF7 CXXC4 DRD2 SRSF9 SGSM1 PPP2R3B RPS2 NBEA ZFAND6 RAB11FIP1 SEPHS1 TSPAN11 DRC11 POTEF IMPDH1 CDC14B SLC38A2 POM121C SLC7A2 KCNJ3 ANKRD36B LGALS14 ZNF135 SRP14 RBMX ACTB SEMA3A RAMAC TARDBP SSR4 ZDHHC11 ZNF83 TRIM4 RDM1 EIF4A1 MIB2 SPRING1 DNM1 GPR39 OSTC LSP1 ACTG1 IFT122 TPTE2 NPIPB6 ZNF44 AHCY LRRC37A2 NPIPB15 TNFRSF14 MYH9 AMZ2 LAMP1 ALOX12 RAB43 TAL1 TACC3 KRT14 SERPINB9 EOLA1 RPL23A ARHGAP1 ZDHHC8 DHX40 PGM5 CDT1 ZNF3 RPS15 CIC CUBN REPIN1 KISS1R GTF2I HTATSF1 SULT1C2 ARHGAP21 CYCS IRX4 SOD1 WDR82 CFAP144 FAM32A NBPF3 HSP90B1 VENTX CD5L PRKCI NSMCE4A EIF4H ANKRD36C ZFP41 GBGT1 ACTL6B KRT16 SNAPC5 ARHGEF39 SLC38A1 AGAP1 MEIS3 MT-ND1 RNPS1 PPP1R16A RPL13A PTPN11 PAQR6 SLC25A3 PPARGC1B USP6 CELSR1 RPL4 ZSCAN31 TMOD2 ZNF33B PTCHD3 HNRNPA1 PDE4DIP FAM91A1 PRSS1 OR7E24 NONO THAP5 NBPF4 DNAJC14 DEFB123 DGKD GK TAF1 EEF2KMT MRPL33 SNX18 ZNF584 CIMIP2A EIF5A SOX30 MAP2K4 FTH1 TUBB4B TRO TBC1D3 ZNF765 NPIPB3 NOS2
Column: Table_1.XLSX-Table_7-Unnamed_2

Paper: PMC6414417
